Source: Rummagene, which extracts columns of genes from supplementary tables. Genes are given as human symbols even where the study used another organism, and not in the table's order.

Genes (36): ATF2, BHLHE40, CEBPB, CHD2, CREB1, CTCF, E2F1, ELF1, ELK1, ESR1, FOS, FOSL1, FOXA1, GABPA, GTF2F1, HCFC1, HDAC2, HSF1, JUN, JUND, MAFK, MAX, MAZ, MXI1, NRF1, RAD21, REST, SIN3A, SMC3, SRF, TAF1, TEAD4, TP53, USF1, USF2, YY1
Column: 13059_2022_Article_2690.nxml--Chromatin_factor
Caption: predicts binding of 36 chromatin factors in validation cell types with MCC>0.3, auROC>0.86, and 0.**1**  Performance of Virtual ChIP-seq for 36 chromatin factors on validation cell types. Each row displays median values ± standard deviation of several performance metrics for prediction of a chromatin factor across 4 chromosomes for each available validation cell type. MCC, Matthews correlation coefficient; auROC, area under the receiver operating characteristic curve; auPR, area under the precision-recall curve; N, number of validation cell types for 36 chromatin factors with MCC>0.3. We reported auROC and auPR across all the validation cell types across all posterior probability cutoffs. Black chromatin factors: we found the posterior probability cutoff which maximized MCC in H1-hESC, and then reported F1, accuracy, and MCC of the other validation cell typesATF2BHLHE40CEBPBCHD2CREB1CTCFE2F1ELF1ELK1ESR1FOSFOSL1FOXA1GABPAGTF2F1HCFC1HDAC2HSF1JUNJUNDMAFKMAXMAZMXI1NRF1RAD21RESTSIN3ASMC3SRFTAF1TEAD4TP53USF1USF2YY1

Genes (202): ARID3A, ATF1, ATF2, ATF3, ATF7, BACH1, BATF, BCL11A, BCL3, BCLAF1, BDP1, BHLHE40, BMI1, BRCA1, BRF1, BRF2, CBX2, CBX3, CBX5, CBX8, CCNT2, CEBPB, CEBPD, CEBPZ, CHD1, CHD2, CHD4, CHD7, CREB1, CREB3L1, CREBBP, CREM, CTBP2, CTCF, CTCFL, CUX1, E2F4, E2F6, EBF1, EGR1, ELF1, ELK1, ELK4, EP300, ESRRA, ETS1, ETV6, EZH2, FOS, FOSL1, FOSL2, FOXA1, FOXA2, FOXM1, FOXP2, GABPA, GATA1, GATA2, GATA3, GFI1B, GTF2B, GTF2F1, GTF3C2, H3-3A, HCFC1, HDAC1, HDAC2, HDAC6, HMGN3, HNF4A, HNF4G, HSF1, IKZF1, IRF2, IRF3, IRF4, JUN, JUND, KAT2A, KAT2B, KDM1A, KDM4A, KDM5A, KDM5B, KLF5, MAFF, MAFK, MAX, MAZ, MBD4, MEF2A, MEF2C, MEIS2, MNT, MTA1, MTA3, MXI1, MYB, MYBL2, MYC, NANOG, NCOR1, NELFE, NEUROD1, NFATC1, NFE2, NFE2L2, NFIC, NFYA, NFYB, NONO, NR1H2, NR2C2, NR2F2, NR3C1, NRF1, NSD2, PAX5, PAX8, PBX2, PBX3, PHF8, PML, POLR2A, POLR3A, POLR3G, POU2F2, POU5F1, RAD21, RB1, RBBP5, RCOR1, RELA, REST, RFX1, RFX5, RNF2, RUNX1, RUNX3, RXRA, SAP30, SETDB1, SIN3A, SIN3B, SIRT6, SIX5, SMAD1, SMAD2, SMARCA4, SMARCB1, SMARCC1, SMC3, SOX6, SP1, SP2, SP4, SPI1, SREBF1, SREBF2, SRF, STAT1, STAT3, STAT5A, SUPT20H, SUZ12, TAF1, TAF7, TAL1, TARDBP, TBL1XR1, TBP, TCF12, TCF3, TCF7, TCF7L2, TEAD4, TFDP1, THAP1, TRIM22, TRIM28, UBTF, USF1, USF2, WRNIP1, YY1, ZBED1, ZBTB33, ZBTB7A, ZC3H11A, ZEB1, ZFP36, ZHX1, ZHX2, ZKSCAN1, ZMIZ1, ZNF143, ZNF207, ZNF217, ZNF263, ZNF274, ZNF384, ZZZ3
Column: 13059_2022_2690_MOESM2_ESM.xlsx-Table_X1-DNA_binding_protein
Caption: We used sequence motif score where available (Fig. **2**)  Additional file 2 Office Open XML Workbook (XLSX): Supplemental tables

Genes (62): ATF2, ATF3, BACH1, BHLHE40, BRCA1, BRD4, CEBPB, CHD1, CHD2, CREB1, CTCF, CUX1, E2F1, EGR1, ELF1, ELK1, EP300, EZH2, FOS, FOSL1, FOXA1, FOXK2, FOXM1, GABPA, GATA3, GTF2F1, H2AZ1, HCFC1, HDAC2, HSF1, JUN, JUND, KAT2B, KDM1A, MAFK, MAX, MAZ, MXI1, MYC, NRF1, RAD21, RCOR1, RELA, REST, RFX5, RXRA, SIN3A, SMC3, SREBF1, SRF, TAF1, TBP, TCF12, TCF7L2, TEAD4, TP53, USF1, USF2, YY1, ZBTB33, ZNF143, ZNF274
Column: 13059_2022_2690_MOESM2_ESM.xlsx-Table_X2-DNA_binding_protein; 13059_2022_2690_MOESM2_ESM.xlsx-Table_X4-DNA_binding_protein
Caption: We used sequence motif score where available (Fig. **2**)  Additional file 2 Office Open XML Workbook (XLSX): Supplemental tables

Genes (61): ATF2, ATF3, BACH1, BHLHE40, BRCA1, BRD4, CEBPB, CHD1, CHD2, CREB1, CTCF, CUX1, E2F1, EGR1, ELF1, ELK1, EP300, EZH2, FOS, FOSL1, FOXA1, FOXM1, GABPA, GATA3, GTF2F1, H2AZ1, HCFC1, HDAC2, HSF1, JUN, JUND, KAT2B, KDM1A, MAFK, MAX, MAZ, MXI1, MYC, NRF1, RAD21, RCOR1, RELA, REST, RFX5, RXRA, SIN3A, SMC3, SREBF1, SRF, TAF1, TBP, TCF12, TCF7L2, TEAD4, TP53, USF1, USF2, YY1, ZBTB33, ZNF143, ZNF274
Column: 13059_2022_2690_MOESM2_ESM.xlsx-Table_X3-DNA_binding_protein
Caption: We used sequence motif score where available (Fig. **2**)  Additional file 2 Office Open XML Workbook (XLSX): Supplemental tables

Genes (40): ATF3, BHLHE40, CEBPB, CHD2, CREB1, CTCF, E2F4, EGR1, ELF1, ESRRA, FOS, FOXA1, GABPA, GATA3, GTF2F1, H2AZ1, HCFC1, HSF1, JUND, MAFF, MAFK, MAX, MAZ, MXI1, MYC, NRF1, RAD21, REST, RFX5, SIN3A, SMC3, SRF, TAF1, TBP, TEAD4, USF1, USF2, YY1, ZNF143, ZNF274
Column: 13059_2022_2690_MOESM2_ESM.xlsx-Table_X5-DNA_binding_protein
Caption: We used sequence motif score where available (Fig. **2**)  Additional file 2 Office Open XML Workbook (XLSX): Supplemental tables

Genes (57): ATF2, ATF3, BACH1, BHLHE40, BRCA1, BRD4, CEBPB, CHD1, CHD2, CREB1, CTCF, CUX1, E2F1, ELF1, ELK1, EP300, ESR1, EZH2, FOS, FOSL1, FOXA1, FOXM1, GABPA, GTF2F1, HCFC1, HDAC2, JUN, JUND, KAT2B, KDM1A, MAFK, MAX, MAZ, MXI1, NRF1, RAD21, RCOR1, RELA, REST, RUNX1, RXRA, SIN3A, SMC3, SOX2, SREBF1, SRF, TAF1, TBP, TCF12, TCF7L2, TEAD4, TP53, USF1, USF2, YY1, ZBTB33, ZNF143
Column: 13059_2022_2690_MOESM2_ESM.xlsx-Table_X6-DNA_binding_protein
Caption: We used sequence motif score where available (Fig. **2**)  Additional file 2 Office Open XML Workbook (XLSX): Supplemental tables

Genes (63): ATF2, ATF3, BACH1, BHLHE40, BRCA1, BRD4, CEBPB, CHD1, CHD2, CREB1, CTCF, CUX1, E2F1, EGR1, ELF1, ELK1, EP300, ESR1, EZH2, FOS, FOSL1, FOXA1, FOXM1, GABPA, GATA3, GTF2F1, H2AZ1, HCFC1, HDAC2, HSF1, JUN, JUND, KAT2B, KDM1A, MAFK, MAX, MAZ, MXI1, MYC, NRF1, RAD21, RCOR1, RELA, REST, RUNX1, RXRA, SIN3A, SMC3, SOX2, SREBF1, SRF, TAF1, TBP, TCF12, TCF7L2, TEAD4, TP53, USF1, USF2, YY1, ZBTB33, ZNF143, ZNF274
Column: 13059_2022_2690_MOESM2_ESM.xlsx-Table_X7-DNA_binding_protein
Caption: We used sequence motif score where available (Fig. **2**)  Additional file 2 Office Open XML Workbook (XLSX): Supplemental tables

Genes (69): ATF2, ATF3, BACH1, BHLHE40, BRCA1, BRD4, CEBPB, CHD1, CHD2, CREB1, CTCF, CUX1, E2F1, E2F4, EGR1, ELF1, ELK1, EP300, ESRRA, EZH2, FOS, FOSL1, FOXA1, FOXM1, FOXP1, GABPA, GATA3, GTF2F1, H2AZ1, HCFC1, HDAC2, HSF1, IRF3, JUN, JUND, KAT2B, KDM1A, MAFF, MAFK, MAX, MAZ, MXI1, MYC, NR3C1, NRF1, RAD21, RCOR1, RELA, REST, RFX5, RXRA, SIN3A, SMC3, SREBF1, SREBF2, SRF, STAT3, TAF1, TBP, TCF12, TCF7L2, TEAD4, TP53, USF1, USF2, YY1, ZBTB33, ZNF143, ZNF274
Column: 13059_2022_2690_MOESM2_ESM.xlsx-Table_X8-DNA_binding_protein
Caption: We used sequence motif score where available (Fig. **2**)  Additional file 2 Office Open XML Workbook (XLSX): Supplemental tables

Genes (79): ARID3A, ATF2, ATF3, ATF7, BACH1, BHLHE40, BRCA1, BRD4, CEBPB, CHD1, CHD2, CREB1, CTCF, CUX1, E2F1, E2F4, E2F6, EGR1, ELF1, ELK1, EP300, ESR1, ESRRA, EZH2, FOS, FOSL1, FOXA1, FOXA2, FOXM1, FOXP1, GABPA, GATA3, GTF2F1, H2AZ1, HCFC1, HDAC2, HNF4A, HSF1, IRF3, JUN, JUND, KAT2B, KDM1A, MAFF, MAFK, MAX, MAZ, MXI1, MYC, NANOG, NR3C1, NRF1, RAD21, RCOR1, RELA, REST, RFX5, RUNX1, RXRA, SIN3A, SMC3, SOX2, SPI1, SREBF1, SREBF2, SRF, STAT3, TAF1, TBP, TCF12, TCF7L2, TEAD4, TP53, USF1, USF2, YY1, ZBTB33, ZNF143, ZNF274
Column: 13059_2022_2690_MOESM2_ESM.xlsx-Table_X9-DNA_binding_protein
Caption: We used sequence motif score where available (Fig. **2**)  Additional file 2 Office Open XML Workbook (XLSX): Supplemental tables

Genes (20): ATF2, CEBPB, CREB1, CTCF, CUX1, E2F1, ELK1, EP300, GABPA, GATA3, HSF1, MAFK, MXI1, REST, SRF, TAF1, TBP, TP53, USF2, ZBTB33
Column: 13059_2022_2690_MOESM2_ESM.xlsx-Table_X10-DNA_binding_protein
Caption: We used sequence motif score where available (Fig. **2**)  Additional file 2 Office Open XML Workbook (XLSX): Supplemental tables

Genes (32): ATF3, CEBPB, CHD2, CTCF, EGR1, ELF1, ELK1, EP300, EZH2, FOXA1, GABPA, GTF2F1, HDAC2, JUND, KDM1A, MAFK, MAX, MAZ, NRF1, RAD21, RCOR1, REST, RXRA, SIN3A, SMC3, TAF1, TBP, TCF12, USF1, USF2, YY1, ZBTB33
Column: 13059_2022_2690_MOESM2_ESM.xlsx-Table_X11-Chromatin_factor
Caption: We used sequence motif score where available (Fig. **2**)  Additional file 2 Office Open XML Workbook (XLSX): Supplemental tables

Genes (21): CEBPB, CTCF, ELF1, EP300, FOXA1, GABPA, JUN, JUND, MAX, MYC, NRF1, RAD21, REST, RFX5, SMC3, TAF1, TCF12, TEAD4, USF1, YY1, ZBTB33
Column: 13059_2022_2690_MOESM2_ESM.xlsx-Table_X12-DNA_binding_protein
Caption: We used sequence motif score where available (Fig. **2**)  Additional file 2 Office Open XML Workbook (XLSX): Supplemental tables

Paper: PMC9185870
